Paper: PMC9890887
Gene lists read by software from the paper's tables and supplementary files (Rummagene). Names were converted to human gene symbols, whatever the organism studied; row order is not kept.

Column: mmc2.xlsx-COVIDeffect_DE_EVPr_FC2_FDR_05-Unnamed_10
Caption: Supplementary data 2
Genes (437): SMOC1, CHMP4B, PPP1R12A, TMED5, TBC1D24, CEP290, ITIH3, HNRNPA2B1, TGFBI, HAL, STAT5B, PKP1, PAFAH1B1, SVEP1, KRT80, STK10, CLINT1, GP9, PPP1R9B, F12, PPM1F, HSPA1A, MINK1, PPP1CA, LAT, TBC1D10B, CCDC88A, ORM2, SERPINE2, PTPN6, KRT74, HSP90AB1, CALR, ALOX12B, SERPING1, SERPINA1, ITGA6, RAB7A, TGFB1I1, APPL2, PCBP1, EFEMP2, FLII, DMKN, ATP5MG, ALDH2, TNC, ATIC, SEMG1, NCCRP1, F8, GLO1, PSMB5, OLA1, DBNL, ROCK1, SMTN, FLNC, NUCB1, KRT17, TXNL1, RPS25, B2M, CASP3, LPL, TSPO, PA2G4, XPNPEP1, DOK6, OBSCN, SLC34A2, TNN, RPSA, VAMP3, MYL12A, ASPN, NID1, CD82, TMOD3, VCL, SLC1A5, CALD1, PSMD11, TUBB4B, F9, TKT, KRT33B, SBSN, KRT76, PAICS, IGLL1, F13B, GSTM3, CST3, DNPEP, SERPINA4, ARPC2, COL6A2, MYOC, ALDOA, ARRB1, MARCKS, MSLN, CKAP5, STX7, UBE2L3, PTPN18, SH3GLB2, CFHR5, C1QA, CNDP2, CORO1B, IMPDH2, DCXR, MST1, PSMD10, NME2, IMMT, CLIC4, MYH7, CCT8, PLXDC2, ARF6, SERPINB9, PAFAH1B3, LCP2, TGFB1, FCER1G, CTSD, CCT5, NMI, LHFPL2, CA3, PLG, GNAS, FYB1, PIP4K2A, CD84, ST6GAL1, USP5, SLK, CD44, MOB1B, IST1, CP, ATP5F1A, KRT35, PRDX1, DYSF, EPRS1, FGL1, C8A, SLC9A9, FCN3, M6PR, ADH5, WDR44, LRBA, SERPINA5, EMD, OAS2, FAM3C, S100A12, NFIB, RENBP, VASP, CTTN, SPTB, ENO3, HADHA, TC2N, KRT15, PRKACB, RBP4, BASP1, PCMT1, SACM1L, DNAH5, ADAMTSL4, RTN3, LAMP1, PSMD6, KMT2A, KCTD12, GUCY1A1, YWHAQ, PRKCSH, PSMA2, LILRA3, YKT6, EIF2S2, GRAP2, TOP3A, STX11, FCGR3B, XAB2, SNCA, BID, PSTPIP2, CD48, YWHAG, ATRN, AGO2, PF4V1, AGT, GSDMA, VAMP8, RAP1GDS1, NCKAP1L, TMEM40, OAF, APOL1, PSMA5, FGR, S100A6, SNAP23, TAOK3, CAPN1, LCK, PLS3, BAX, ADSL, CAMK1, RAB14, FLG2, DCD, TSPAN33, HSPA5, CORO7, H2BC18, TNPO1, KRT23, RAB8A, MPO, PRKCB, HABP2, NRAP, DMTN, SYNE1, SERPINA6, PON3, PSME2, FHL1, CST6, IFITM2, PCBP2, FN3K, LMNA, JCHAIN, SMR3B, MNDA, CSTB, WASF2, PROC, MDH2, CD3E, ACLY, HCK, SUSD1, SLC9A1, SERPINB3, EHD4, SYNJ2, TGM3, DSC3, ATP6V1B2, RIPOR2, BLVRB, ACADVL, HCLS1, LTB4R, HSPA9, OLFML2A, C8G, TXNRD1, TRIM41, CLTB, KIF16B, DOCK10, BTK, TBXAS1, ATP2A3, B4GALT1, C1QB, PEBP1, ENSA, PEF1, TBCA, GP2, MYH10, DDT, TRIP10, DPP3, COPS3, UBE2V1, PHB2, PRKDC, ITGA5, SPP2, CMPK1, CCT7, PLEKHA1, G6PD, CYFIP2, NAV1, TSKU, EZR, ERBIN, JMJD7-PLA2G4B, ANXA4, FAM114A2, CEP170, SERPINB4, PON1, YWHAE, RPN1, UBE2M, TAOK1, PDIA4, SAA1, ARL8B, VAMP7, ITLN1, PIP, ARCN1, FETUB, LCE2B, C4BPB, KIF5B, RIC8A, RASGRP2, ITGB2, NUDC, MAP2K3, PURA, TTYH3, UBE2N, PDE5A, BLTP3A, GCLM, CTDSP1, ENO2, RAB11A, ANXA5, SERPINA3, NCK2, PITPNB, PGK1, ARAP1, TUBA1A, MAP1A, PEAR1, SEPTIN11, SLC4A1, PRKAR2B, UBE2V2, CYBA, PPIF, LDHB, MGAT1, MTAP, CD2, COPB2, C1QC, CRTAC1, DDI2, STAT3, GPX3, ALCAM, ACSL1, RANBP1, MFGE8, SORD, KPNB1, STIP1, WDR1, ANTXR2, TEC, COLEC10, STK24, RAB6B, UBASH3B, CLEC1B, PFDN1, PICALM, GNAI3, MPP1, STK26, LMNB1, PSMA7, HSPB1, ATP6V1A, TCN2, CD47, INPP5A, MYCT1, MPST, CANX, RAB1B, PAPLN, SKAP2, HPR, A2M, THBS1, HRG, SERPINF1, CTSG, MACF1, BIN2, UNC13D, HSP90AA1, ALDH16A1, HPRT1, DSC1, GRK6, ADD2, IQGAP2, SNAP29, C9, PRH1, LIMS1, DYNLL1, GLUD1, EIF4E, CDH5, PLIN1, RALB, CYBB, PGD, CORO1A, MMP2, CNP, TALDO1, DTYMK, NIBAN1, PFKP, SRI

Column: mmc2.xlsx-T2Deffect_DE_EVPr_FC2_FDR_05-Unnamed_10
Caption: Supplementary data 2
Genes (227): PSMB5, FLII, TGFB1, CAB39, GRAP2, YWHAZ, PRKCB, SEPTIN11, TGFB1I1, EHD3, SFTPB, RPN1, F13B, SYNE1, STK10, PCMT1, UBE2O, LIMS1, STX7, SBSN, ITGAL, PDE5A, PFDN1, KCTD12, MAP1A, ANXA5, ALMS1, EFEMP1, RELN, MINK1, RASGRP2, MYL11, APP, ALDH2, TAGLN, TRIM41, PEBP1, YWHAG, DNAJB1, C1QB, AHSG, MDK, C1S, IQGAP1, PGD, DYSF, SNAP23, ALCAM, NMI, TKT, CTTN, MGAT1, SH3BGRL3, DCXR, HSP90AA1, PPM1F, OLFML2A, SRGN, SNCA, PIP, HPSE, KMT2A, MYH10, ARPC2, ANGPTL6, C7, WDR87, PROZ, ACLY, KNG1, GP9, RAB11A, CCT7, SMR3B, TAOK3, FHL1, HSPB1, LCP2, MACF1, SORD, NFIB, TEC, GP1BB, C8A, ITGA6, MUC5B, YWHAE, RENBP, AAMDC, F8, JCHAIN, ACAA1, NCK2, STAT3, C1QA, ORM2, CD47, PSMD9, PTPN6, ATIC, FLG2, MFGE8, C4A, RDX, SERPINA3, RALA, CCT4, HPR, CTDSP1, CAPN1, NAV1, LRBA, SRI, LMNB1, CHMP4B, NAMPT, ZC3HAV1, ALOX12, CNDP1, APCS, LTB4R, GP1BA, PHB2, NCCRP1, SKAP2, TJP2, BTK, SERPINA10, EIF2S2, PNP, RALB, STIM1, FGL1, SLAIN2, ACADVL, KRT78, ALOX12B, FYB1, FAM114A2, DCD, MYOC, FERMT2, CLINT1, DYNC1H1, TXNL1, CALD1, ARCN1, ACSL1, M6PR, ANO6, INPP5A, EZR, CCT6A, KDM5A, DAPP1, IPO5, STK24, DMTN, MMP2, SLK, PDLIM7, JUP, ATP6V1H, ST13, HPRT1, GUCY1A1, APPL2, PEF1, ASGR2, PTPN12, GANAB, CD84, MARCKS, PLEC, ARAP1, MYH7, INF2, KIF5B, ALOX5AP, PACC1, RPS25, XAB2, MYCT1, USP5, IFITM2, AGO2, CTSA, IDH2, CD74, PRKCSH, TBCA, ADIPOQ, TBC1D10B, PTPRB, DDT, RIC8A, PIP4K2A, DDI2, CCDC88A, GLUD1, CD44, OAF, VAMP7, PLIN1, GNAS, ARHGAP1, APMAP, CA1, RAB18, IST1, C1QC, CKAP4, ADAMTSL2, FBXO7, CEP290, BLVRB, SELENOP, HSP90AB1, CORO1A, GSDMA, RIPOR2, ISG15, HSPD1, B4GALT1, SHMT2, UBE2V1, KRT33B

Column: mmc2.xlsx-COVIDxT2Dint_DE_EVPr_FC2_FDR_05-Unnamed_10
Caption: Supplementary data 2
Genes (287): C2, ARAP1, CD36, CSTB, ISG15, CLINT1, KRT3, PSTPIP2, SBSN, ADAMTSL2, SFTPB, IMMT, NFIB, PPM1A, ALDH2, PSMD10, KPNB1, CXCL12, SYNJ2, TGFB1I1, MACF1, JAM3, ADD1, DOCK8, TAGLN2, NAV1, SERPINA3, GP2, SMTN, SELENOP, HSP90AB1, PFDN1, PSMC4, JCHAIN, FLG2, SMR3B, TRIM41, RPS25, ZNF292, TCP1, ETFA, FLII, EIF4E, UBQLN2, CD3D, FETUB, SORD, TGM2, APMAP, CBR1, RTN4, DDI2, TALDO1, PDIA4, STX7, FYB1, STK10, KMT2A, CHMP4B, ALCAM, FLNC, C4A, BLTP3A, FN3K, ITGAL, ACADVL, CD2, PPIF, GNA13, ADH5, CD247, CCT4, NCKAP1, CRISPLD2, ITGA6, TGFB1, TAOK1, CFP, GANAB, APPL2, MINK1, GPX3, EZR, CD5, FMNL1, BCAP31, ANXA4, CALD1, HSPB1, ACTN4, PLIN1, GNAI3, UBE2M, EIF2S2, CLIC4, DST, PGD, PTPRB, ARHGAP1, LAMP1, TPM1, PCMT1, YWHAE, RAB11A, MGAT1, PRKCB, CTDSP1, DCTN1, CEP170, GP9, ACHE, C8A, CAND1, ADAM10, PSMD11, VCAM1, RAB8A, ARPC2, PTPN6, SAA1, S100A6, YES1, B2M, CD84, NHERF1, AP1B1, ARPC3, TGM3, VAMP7, ACSL1, PSMD7, CD44, KRT23, UCHL3, HADHA, KRT14, ATP2B4, CD14, F8, PEBP1, INF2, ADD3, SMOC1, MYH7, ATP6V1B2, GSPT1, TPP2, MS4A1, TMOD3, KRT31, DNAJB1, FAM114A2, SEMG1, SNCA, RAB6B, DNAH9, CDH5, FKBP1A, PIP4K2A, LIMS1, ARHGAP45, MPHOSPH8, CTTN, SH3BGRL3, PSMB8, HAGH, ANXA11, ERP44, CYB5R3, PROZ, KCTD12, OLFML2A, USO1, ALDOB, NCCRP1, CD151, MGLL, WDR44, STXBP3, ANGPTL6, B4GALT1, TREX2, GRAP2, AGT, MMRN1, CLEC3B, SLC25A5, PSME2, GNAS, LGALSL, HSPD1, YWHAQ, ARCN1, TJP2, CCT7, ACLY, COPS4, GYG1, SLC29A1, RAB5B, CORO1A, SLK, PDLIM7, CRIP2, TNPO1, RALB, PLEC, RAD23B, PSMB5, ANO6, ALOX12B, SLC9A1, PIP, TXNL1, WDR87, CTSB, DYNC1H1, YWHAZ, MDH2, APOL3, GUCY1A1, ARHGAP18, NMI, SEPTIN11, HK1, APCS, FHL1, BID, CASP3, ROCK1, CDA, TEC, SRI, GP1BA, ARL8B, IFITM2, TIMP1, GPLD1, GARS1, DDT, TAOK3, AHCY, CCT8, CD82, TREML1, ACY1, HSP90AA1, APOE, HPSE, MYOC, AHSG, ITGA5, PNP, PEF1, CRTAC1, CAPN1, PSMD2, PPP1R12A, CDH11, ATIC, PHB2, CD47, FCGR3B, CD99, DMTN, SFN, UBE2L3, ARHGAP17, NAP1L4, UBE2V1, ADIPOQ, NUDC, LTBP1, RAB6A, CFL1, RENBP, PAFAH1B1, TBC1D10B, JUP, CNP, DYSF, AGO2, KRT76, PDCD10, LTB4R, TNIK, DCXR

Column: mmc2.xlsx-COVIDeffect_DE_EVPh_FC2_FDR0_05-Unnamed_10
Caption: Supplementary data 2
Genes (30): ITGA6, UPF3A, ARRB1, LIMA1, DOCK8, ZYX, PPME1, KRT1, RASA3, HSP90AB1, AHSG, RABEP1, CDS2, PUM2, SMIM1, GP1BA, TWF2, MAP2K2, LIMS1, PLXNA4, GYPA, EIF4ENIF1, WDR44, F8, C1orf21, APOA5, USP54, GYPC, MYH9, ACTG2

Column: mmc2.xlsx-T2Deffect_DE_EVPh_FC2_FDR_05-Unnamed_10
Caption: Supplementary data 2
Genes (11): EIF4ENIF1, FAAH, LASP1, PUM2, MAP2K2, LIMA1, SMIM5, DOCK10, MAGED2, F8, MYCBP2

Column: mmc2.xlsx-COVIDxT2Dint_DE_EVPh_FC2_FDR_05-Unnamed_10
Caption: Supplementary data 2
Genes (5): SPP2, EIF4ENIF1, F8, PUM2, MYO18A
